Paper: PMC12522736
Gene lists read by software from the paper's tables and supplementary files (Rummagene). Names were converted to human gene symbols, whatever the organism studied; row order is not kept.

Column: 13048_2025_1791_MOESM2_ESM.xls-Sheet1-Supplementary_Table_1_The_coefficient_p-value_and_95_confidence_interval_CI_for_each_gene_in_the_LASSO_regression
Genes (8): MZB1, MARK3, MLLT6, YY1, TRIM38, WARS1, DMWD, BTN3A2
